Paper: PMC11336091
Gene lists read by software from the paper's tables and supplementary files (Rummagene). Names were converted to human gene symbols, whatever the organism studied; row order is not kept.

Column: 41467_2024_51542_MOESM6_ESM.xlsx-Sheet1-Unnamed_4
Genes (18): ACO2, ARF5, CROCC, CYB5D2, HADHB, KDM8, KLHL20, LRRC58, MAEA, NLE1, OPA1, OSER1, PYGM, RABGEF1, RRP12, SHOC2, USO1, VPS33B

Column: 41467_2024_51542_MOESM8_ESM.xlsx-Sheet1-Unnamed_8
Genes (216): ABCB6, ABCD4, ABT1, ACP2, ACSF2, ADO, AGFG2, ALG9, ALKBH7, ANK3, ANKS1A, ARHGAP26, ARHGAP31, ARHGEF12, ARHGEF37, ARHGEF7, ARID3B, ARL15, ARL6IP6, ATP9A, ATPAF2, B3GALT4, B3GLCT, BCS1L, BET1, BHLHE41, BIN3, BUD13, C19orf25, C8orf88, CABIN1, CALCA, CAMKK1, CBLB, CCDC71, CCNA2, CD320, CD40, CD81, CDKN3, CDS2, CEMIP, CENPC, CENPQ, CEP164, CFI, CIRSR, CMC2, CNDP1, COL1A2, COL4A6, CPTP, CRLF2, CSNK1D, CSRP3, CST3, CYP4F2, DCP1A, DEPDC5, DNHD1, DVL2, EFEMP1, EIPR1, ELK1, EMC9, EPB41L1, ESCO2, EVA1A, F3, FAM168A, FAM227A, FBLN1, FSIP2, GBP1, GLI2, GRK6, GRK7, GRM1, GSK3A, HAX1, HDAC3, HEG1, HELZ2, HFM1, HIKESHI, HSPE1-MOB4, IGF2, IGFBP5, IGSF10, IGSF9, IHO1, IL1RAP, INPP5D, ISG20L2, ITCH, ITGB4, ITPRID2, KCTD5, KDR, KIF14, KLHL27, KNOP1, LAYN, LEKR1, LIN9, LRGUK, LUZP2, MAFG, MEN1, MGAT1, MGST1, MRM3, MTFR1, MTMR6, MYCBP2, MYL1, MYL4, MYO15B, MYO9A, NAA35, NABP1, NCALD, NCAPD3, NCK1, NCS1, NHERF2, NIBAN1, NSD3, NTN4, NUB1, NUP210L, ODC1, OR4L1, OSBPL5, OSER1, PBX1, PCDHB5, PDCD2L, PDZRN3, PFKFB2, PINX1, PKDREJ, PLCB1, PLCZ1, PLG, POGLUT2, POU2F1, PRKAB2, PRKCH, PRODH2, PRR36, PRTFDC1, PRUNE1, PTMA, PUS3, RAB9A, RASSF5, RASSF7, RASSF8, RBM15B, RBM6, RER1, RIPK2, RUNX3, S100A7, SAGE1, SAMD1, SCO1, SDCBP, SEC14L1, SELENON, SERPIND1, SGPP1, SHLD2, SHOC1, SIGLEC12, SLC20A1, SLC26A2, SLC29A1, SLC35A2, SLC6A17, SLC9C1, SP9, SPDL1, SRSF8, STX3, SUOX, SWT1, TARBP2, THOC7, TIMM22, TIMP3, TIPIN, TMCO5A, TMEM41A, TMUB1, TNR, TRAK1, TRAPPC2L, TRIM16, TRIP4, TRPC4AP, TRPM7, TUBAL3, TUSC3, UBE2G1, UBR1, UMAD1, UPF3A, VARS2, WEE2, YIF1B, ZDHHC13, ZNF503, ZNF541, ZNF608
